Gene lists read by software from the paper's tables and supplementary files (Rummagene). Names were converted to human gene symbols, whatever the organism studied; row order is not kept.

Genes (7): CDC42 CLDN1 EGFR LMO7 RAC1 SRC VCL
Column: main.nxml--Gene_symbols
Caption: shown in Figure 3C, 7 of 21 genes were significantly correlated with FOXM1 expression (**Table 2**)  Genes related to adhesion molecules and correlated with FOXM1 expression based on transcriptome analysisCLDN1RAC1SRCCDC42VCLEGFRLMO7

Paper: PMC8093466
